Source: Rummagene, which extracts columns of genes from supplementary tables. Genes are given as human symbols even where the study used another organism, and not in the table's order.

Genes (5): CCL2, IL1B, IL3, IL6, PDGFA
Column: ol-05-03-0953.nxml--mRNA
Caption: (Promega, Madison, WI, USA), RNase-free water and primers. The primer sequences are summarized in **Table I**  Primer pairs for reverse transcription-polymerase chain reaction (RT-PCR)IL-1IL-3IL-6TNF-αATGF-βIGF-1PDGF-AMCP-1MIP-1

Paper: PMC3576186
